Gene lists read by software from the paper's tables and supplementary files (Rummagene). Names were converted to human gene symbols, whatever the organism studied; row order is not kept.

Genes (39): ADARB1 ATM ATR ATRX BRCA1 BRCA2 DMC1 DNA2 EXO1 FEN1 HFM1 LIG4 MLH1 MLH3 MND1 MRE11 MSH2 MSH3 MSH4 MSH5 MSH6 MUS81 PMS1 PSMC3IP RAD17 RAD50 RAD51 RAD52 REC8 RTEL1 SLC39A1 SLX4 SMC5 SMC6 SPO11 TTK XRCC4 XRCC5 XRCC6
Column: 42003_2018_98_MOESM11_ESM.xlsx-SuppData_9-Supplementary_Data_9_Putative_meiosis-related_genes_in_Symbiodinium_genomes
Caption: minutum and in S. goreaui, and 46 in S. kawagutii (Fig. 4a; Supplementary Data **9**)  Supplementary Data 9

Paper: PMC6123633
